Gene lists read by software from the paper's tables and supplementary files (Rummagene). Names were converted to human gene symbols, whatever the organism studied; row order is not kept.

Genes (104): P3H2, HEATR6, DOLPP1, HNF4G, CXCL6, MAMLD1, ADARB2, COQ2, SLC9A7, PLXNA1, IQGAP1, TEX10, OR1L1, GRXCR1, NMBR, TEKT3, DDX18, SEMA6D, DAZ2, TP63, FSTL5, UGT2B7, TALDO1, ENTPD1, SLIT2, CASZ1, KMT2B, CXCL8, MARK1, IRX1, COL6A6, MSL3, CRAT, CCNE1, C1orf198, SENP5, SPPL3, PUM1, CEACAM5, SLC35F3, IFT140, NCOR2, ADGRL2, CNTNAP2, LIPI, RGS12, RB1CC1, SLC1A7, FSIP2, SLC39A10, CPA6, ERICH1, PLEKHG7, PHLDB2, ERBB2, USP9Y, CDH8, CYLC2, MARS2, SPRY2, PGBD2, MAGI2, CDH13, ANHX, ETS2, DOK5, RASA3, THRB, POM121L12, FRMPD4, GALNT17, MAP2, ZMYM4, SLC1A3, BTD, CCNA2, CEBPA, CMIP, GIMAP5, SORBS1, CDK15, PLGRKT, TERT, SEMA6B, OR7D4, DKK2, NR4A2, SLC10A2, CWC22, CLMP, ABLIM1, CDH9, EPHB3, SH3GL3, PASD1, AARS2, BOD1, STX17, MUC16, PLA2G4A, UTP11, SFMBT2, VRK2, TMC3
Column: 41588_2019_558_MOESM3_ESM.xlsx-17_Integration-GeneName2
Caption: we explored the WGS data of 5,354 tumor–normal samples across 38 cancer types, and **1**  Supplementary Tables 1–24

Paper: PMC8076016
